Paper: PMC11850920
Gene lists read by software from the paper's tables and supplementary files (Rummagene). Names were converted to human gene symbols, whatever the organism studied; row order is not kept.

Column: 41598_2025_Article_90870.nxml-Table_1-Name
Genes (20): ABCB1, AKT1, CNR1, EGFR, ESR1, GSK3B, IGF1R, IL2, KDR, MMP2, MMP3, MMP9, MPO, PPARA, PPARG, PTGS2, PTK2, SLC6A4, SRC, TNF
